Paper: PMC8009185
Source: Rummagene, which extracts columns of genes from supplementary tables. Genes are given as human symbols even where the study used another organism, and not in the table's order.

Column: Data_Sheet_2.XLSX-S3-Table_S3_Differential_gene_expression_and_Immport_database_annotation
Caption: downregulated in CL1, respectively (| log2 Fold change| > 1 and FDR < 0.01, **Supplementary Table 3**)  Click here for additional data file
Genes (1783): ONECUT2, CLEC4A, HLA-DMA, DTHD1, DCN, NRN1L, C19orf84, IL4I1, AJAP1, HLA-DOB, CYP2S1, NPC2, CYP46A1, SLC7A4, GDF6, TMEM106A, GLP2R, SYNPR, CHAD, RGS2, IL15, HPGDS, LRTM2, PNMA6F, PLK5, KIRREL3, PNMA8B, CD3E, SH2D5, UBD, SLC4A10, TREM1, TREM2, ELAVL2, BRINP1, MS4A7, LILRA1, COL11A2, PTPRC, MYT1, CEACAM4, STAB1, BEND4, SLC9A3, NXPH2, ATP6V0A4, SEZ6L, CD3D, VSTM2L, LILRA6, CD86, CLDN23, CXCL6, EBF3, IL10, DLX6, NKG7, PNMT, SPAG6, CD5L, GRIN1, MNDA, BATF2, SLPI, SRCIN1, LRRTM1, GRAMD1B, ARSI, MS4A4E, TNFSF15, ARPP21, LILRB2, SLC25A27, CASP5, TFPI2, CD3G, SCN2A, CLDN7, PRR36, C2, CACNA2D3, PDE1B, CP, NRGN, C6orf15, CCKBR, SLA, CPNE6, ADORA3, CD28, CILP, RTP5, CD74, CLSTN2, C2CD4A, CXCL10, SLC22A6, RDH10, PDCD1, SEMA6B, RAPGEF4, SP140L, SLC6A1, WNT11, LY96, STXBP2, ZNF831, ST8SIA4, GABRG3, HCAR2, STEAP4, KANK4, CFAP161, HIF3A, RASL11B, NNMT, COL1A1, RNF103-CHMP3, OPCML, ZMYND10, CLIC6, TRIM17, SLC13A4, ANXA2, SPHKAP, FPR1, GAL, FAM163B, RAC2, CDHR1, RIBC2, HCK, CNTFR, ZNF474, KCNJ4, COL6A2, FAM3B, DLGAP1, TET1, TNFSF14, S100P, HLF, LRG1, CFAP144, KCNS2, GMFG, DTX3, KCNK9, ITGAM, RIPOR3, DLX1, IFI44L, PAK3, PLBD1, SCN8A, CD44, ACBD7, ATP2B2, SLC24A4, LRFN2, TP63, TPPP, RBM11, LRRC25, IL2RA, CTLA4, NLRP12, TBC1D10C, CACNA1B, LRFN5, LPAR5, CHI3L1, IGFBPL1, KIF26A, MLPH, OASL, SAT1, SERPINE1, KAZALD1, KCNA4, GABRD, SLC6A17, UPP2, HTR1D, CA4, DUSP9, NELL1, AVIL, RAB42, ZC3H12B, SIGLEC9, EPB41L4B, HRH3, SH3GL2, GZMH, DGKE, SMIM43, GRIN2B, SLC16A3, CPNE9, C4orf50, CSF3, SMIM17, CTSS, KCNK5, CORO6, MEGF11, VIPR2, C6orf141, KCNE3, SPI1, CNTN5, EPHA7, MARCHF9, VIPR1, RASGRF2, GABRA2, SP100, MAP3K19, ANKRD34A, VNN1, SAMD9L, ADAM11, KCNK1, ATOH7, ARHGAP28, CYS1, CELF3, ITPR1, FGF13, ARK2C, FERMT3, C1R, CCL20, DCDC2, IFI35, LOX, MRC1, TNFAIP2, TFAP2B, TLL1, ATP2A1, C5AR1, TLR6, NEURL1, HIPK4, SERPINA3, DLGAP3, CHGB, EBI3, KCNK13, NRG3, RBM47, CATIP, THBD, TOX3, SLC7A10, GAD2, CELF4, PDE6A, OR2H2, MX1, CSMD3, KRT5, ZNF488, C2CD4C, LTF, KLHL1, FUT9, TRHDE, SMIM10L2B, ERP27, TACSTD2, ZNF556, APOBEC3H, AIFM3, HS6ST3, SCX, LILRB4, SPAG17, TRIM67, TNFSF8, DLX5, FNDC7, CDH9, FBP1, OLFM1, IFIT3, IL6, DRD1, CSF2RB, RXFP1, CCK, PCSK2, OPALIN, CRYBB1, GLIPR1, RELN, ADAP2, ADAMDEC1, CREG2, CRHBP, CRLF1, VAX1, PIK3AP1, HAMP, CACNA2D2, UNC13A, PTPN22, KLHDC7B, GBP4, DENND1C, MICB, PABPC1L2A, CA12, GRM2, CSF3R, JAKMIP3, KCNAB2, GADD45G, OAS3, GZMB, OCIAD2, OR2I1, GRAP2, MMP19, MAP3K7CL, APOBEC3G, LGR5, CST7, SLC16A12, ASIC2, FCGBP, TLR1, CD96, KCNH4, SIGLEC11, GPR82, BST2, SLC1A6, SLC6A7, FOXJ1, CPVL, TRIM38, CD14, HTR2A, AFF2, JAKMIP1, EVI2B, ARHGAP9, PTX3, IPCEF1, CXCR1, TNFRSF9, ATP8A1, RAB3A, AQP9, PNCK, DNM1, MARCO, BCL11A, CENPVL1, GRIA2, SCRT1, FPR2, MYBPH, ANPEP, CACNA1A, ATP13A5, CHRNA2, FBXO2, GAD1, NALF1, NCDN, FAT2, C3, KIAA1549L, SNCB, GPR26, GBP2, TMC2, TNFRSF8, RAB3C, SCIMP, FCER1A, PCDHA5, OPRD1, CSMD1, PLIN2, OLFML3, CHGA, SUCNR1, GPR17, SERPING1, EXTL1, MSMP, CNTNAP5, FMO3, CACNA1E, PARP14, SYT3, P2RY8, PILRA, CYBB, PIP4K2C, NTRK1, DLG2, SLC12A5, BICDL1, TLCD3B, HES5, MMD2, CLEC10A, COL26A1, CLEC4E, IER3, LST1, SOWAHB, CLEC2L, BARX1, PTPRB, DLK1, PLCXD2, GSX1, SLC32A1, PRLHR, TCERG1L, HLA-DRB5, TEKT1, LTB, MYO1F, SLC37A2, LGI3, TACC3, STAT4, TRIM21, PPP1R1A, ISLR2, BLNK, SMYD1, PTPN20, RNASE6, VSTM1, BCL11B, JPH4, CALHM6, FCGR2B, NEFM, SEMA3E, GDF10, HMCN2, GNA15, CD180, F13A1, DYNC1I1, ABCG4, RIMS2, MNX1, SCN2B, PNMA5, PTGS1, CXCL9, PPEF1, IL1A, UBE2QL1, REPS2, SLC1A7, PLAC8, RNASE3, FCGR3B, CLEC2B, KRT8, SULT4A1, SLAMF8, HSPA12A, MPP7, ANO9, S100Z, TSHR, PHF24, MZB1, ARHGDIG, CYP19A1, KLHDC7A, DACH2, VAMP8, CACNA2D4, SPRN, LEFTY2, AIF1, EPHA6, GPSM3, TMEM196, RASGRP4, SHISAL1, GABBR2, RIPPLY2, IRF1, ETV7, CARMIL2, CHRM2, ADTRP, PTPRR, PSMB9, CD37, GDF5, TPRG1, DKK1, PDE1A, C3AR1, CFH, TEF, PARVG, ALOX5AP, TCIRG1, HAVCR2, ADAM8, GDAP1L1, AMPH, ETNPPL, ALOX5, CRABP1, GATA4, SVOPL, ANXA8L1, TUBA1C, SORCS2, C5AR2, ELAVL3, NAP1L2, CSRNP3, KCNIP2, PIK3R6, CAMKK1, CXCR6, COL24A1, ENHO, HK3, CRYBG1, PCDH7, TMEM63C, SCIN, EPOP, GPR132, STXBP6, CKMT1A, BRSK2, TIPE2, CHRM5, SNCG, CYP1B1, MYO1G, PLAU, PRKG2, STMN2, ITPKA, SLIT3, SOWAHD, MTRES1, S100A12, MSR1, TAFA2, INA, IFITM1, PTGER4, C3orf52, DCX, KCNJ15, MOCOS, DAPL1, CHI3L2, NEGR1, PRMT8, PLAUR, SLC17A6, NFKBIZ, FNDC5, SLC6A11, SHC3, CYTH4, ADAMTS8, CACNG8, ASCL2, HFE, KMO, GPR65, CTSV, VNN2, STEAP3, NCF2, NPM2, CXCR2, TMEM271, CLXN, CD53, RIMBP2, C1orf162, GNGT2, EOMES, COL8A1, SLC2A13, RAB3B, ARHGDIB, IQSEC3, FAM177B, EPN3, KCNE1, CDH3, SFTPC, CHD5, TEC, H3C14, ANK3, CD4, SPX, RIMS3, IGSF6, TMEM151B, GZMA, PLPPR3, TMEM37, CA3, IRF8, CCR5, TLR7, GRM5, ELFN2, SCNN1B, BSN, S100A11, PEX5L, TLR5, SIGLEC10, CRHR1, ADAMTS14, ROPN1L, KCNQ2, RARRES1, CD84, CPA4, SIGLEC5, SLITRK4, WASF1, FBXL16, CCL8, PARP15, TSPAN8, KYNU, RGS4, GFOD1, CD27, CMKLR1, SFRP5, LILRA2, NEFH, CD163L1, RBFOX3, APBA1, FRRS1L, CYFIP2, CASP4, MMP7, ALOX15B, CNNM1, PPP4R4, FRMPD4, NCF4, SNAP25, SLC30A3, CFAP157, FREM3, SLC8A2, GNB3, SIAH3, SH2D1A, BASP1, WIF1, TDRD9, VENTX, NWD2, CD2, KIAA2012, APOL1, BTK, CABLES1, C11orf21, VWC2L, AREG, CD226, FCN1, GJD2, SLAMF6, ATP6V0D2, GPR160, TNFSF13B, SYNGR1, KRT80, TNK1, SERPINI1, KCNJ12, CASP8, IL18, TES, CAMK4, CNTN3, PDE10A, EPHB6, KIF5A, PPP2R2C, SOHLH1, PLEKHG6, STMN4, TESPA1, FBLL1, KRT222, CD36, MGAT5B, HPSE, IFI6, CD274, CD300C, FGFR3, SLC6A20, PDZD7, CXCL13, KIAA0319, PRRT1, ARHGAP15, MILR1, SEC14L5, GBP5, PAH, TREML1, TMEM200A, TMEM132D, WNT10B, DOC2B, DEF6, RUNDC3A, MAPK8IP2, SAPCD2, SEC61A2, SLC1A2, NECAB2, GJB6, DPYD, APOBR, KY, CEBPA, PLIN1, SHISA7, CNTN1, ATP6V1G2, LAIR1, CD72, NCKAP1L, TBXAS1, CELSR3, PDE11A, HECW1, TMEM272, PPFIA4, FAIM2, C1RL, PPFIA2, SORCS1, KCNC2, MEGF6, CCR1, PTPN6, ADCYAP1, FOSL1, BCL2A1, IL13RA2, ADGRG2, CDH8, TMEM132B, GPR141, PLPPR1, ST8SIA2, SYN2, THEMIS2, SNAP91, DOK3, CRHR2, TMEM179, BCL3, CPNE7, MMP17, ATP1A4, CCL5, USP44, HLA-DQA1, SLC6A15, AKAP14, CNTN4, ZC3H12D, DOK7, FCER2, CALB1, SPP1, RHOV, CIMAP1B, CAMK2B, APBB1IP, PTCRA, IL2RB, CYP26B1, SSTR2, MAFB, HCST, C7, CCR7, CDK4, ACTG2, LILRB3, CAMSAP3, COL2A1, XAF1, SPOCD1, ABCA13, CMPK2, RAB11FIP4, PWWP3B, S100A4, ADGRB1, BHLHE22, SHANK1, WSCD2, PDE6G, IL1RAPL1, ITK, FRMPD1, KCNH8, L1CAM, PAX5, SIGLEC7, DIRAS2, SYN3, OAS2, TLR8, SASH3, PARP9, IL32, CAVIN3, SLC7A14, NEUROD6, CXCL3, TBX1, HAS3, FOXD2, PAK5, HLA-DQB1, COL1A2, HPN, PACSIN1, NCF1, SLC11A1, MGAT4C, GABRG1, PTGER3, EPHX3, SLAMF1, GIMAP4, TBC1D30, ESM1, CHRNA9, RAB6C, H3C15, SYT2, RFPL2, SLCO1A2, POSTN, TUBB4A, UNC5D, PCED1B, CXCL8, ADGRE1, NRXN1, HLA-DPB1, PANX2, KCNH3, SLC8A3, STXBP5, ARHGAP30, SAMD9, PTPRCAP, SYT15, PGA3, TMEM130, TGFBI, MEDAG, SLC9A2, MKX, TNFRSF1B, GABRA5, APOBEC3D, WNK2, PRKCE, RIMS1, PHYHIP, SEPTIN3, HES7, TTC9B, CTSB, FN1, GSDMA, GPR83, FYB1, SGCD, CLCF1, CUX2, DLGAP2, PLB1, DENND2D, CPZ, PLP2, TPD52L1, GOLGA8S, TCEAL6, CCSER1, GLT1D1, KL, GLI1, CATSPER1, ANKUB1, NAMPT, CD52, GPR183, CCR2, GIMAP2, CXCL5, CRYM, NGB, B3GALT2, CXCL1, APOBEC3F, CHRNA4, MAL2, PITPNM3, HLA-C, APOBEC3C, DYNLT5, SERPINA1, LCP1, EMB, SCGN, TRPV6, PATL2, ZFR2, CACNA1H, HPCA, PLA2G2A, UNC80, ACTL6B, LAPTM5, RHOH, CLIC1, CD48, C1QL3, BST1, TNR, NFAM1, PPBP, PCLO, FCGR1A, IL21R, GRIP1, PLEK2, CASS4, LHX6, PRDM8, RTN4R, TDO2, SNX20, GCNT1, RGS18, GRIP2, ABLIM2, IL12RB1, APOC1, HLA-F, SVOP, PRPH2, INSM2, CHODL, OGDHL, CD6, IL1R1, GABBR1, RAPGEFL1, ANKS1B, IL7R, ANKRD33B, CHRM4, TBR1, GPR84, ATCAY, PSPH, CALN1, SCG3, FCGR2A, TAP1, CACNA1S, KCNA5, ISG20, PIK3CG, WDR38, FAM153A, NMNAT2, LSP1, MYT1L, ADCY5, CLEC12A, MCF2, OAS1, SUSD5, CXCL2, HBG2, HLA-DRB1, B4GALNT1, HSPA6, DOK2, CD93, ISG15, HOATZ, MCEMP1, KCNS1, FCER1G, CACNG3, MSLN, AKAP5, PLCH2, TAGLN3, S100A10, MAGEE1, OLR1, SRPX2, IL1RN, SAMD11, SSTR3, LYVE1, CD300E, WDR72, STRC, SHANK2, SLC47A2, TNFRSF18, FRRS1, SLC27A2, MT1H, IGFBP6, CDH18, NDST3, CPAMD8, SAA1, S100A8, DMTN, BIRC3, ATRNL1, SYT7, HP, PNMA3, SIX2, RAB27A, CAMKV, NLRC4, CD33, CA11, HSPB3, LRRTM4, LYZ, KCTD16, ZNF536, RYR2, LAT2, PDZD4, CFI, CPXM2, CHRNA6, TMC8, CBLN1, PSD2, MME, FAM171A2, JCHAIN, MLKL, TMPRSS2, HMOX1, PEBP4, NPY, SIRPG, CCN4, HTR2C, ITGA5, AOAH, PTPRT, PSTPIP2, CYP4X1, IL15RA, OTUD7A, KCNA2, CA10, PPFIA3, SYT1, KIAA0513, MS4A14, GPR12, GPR22, SYCE1, GPBAR1, ERC2, PRKCQ, SEPTIN5, CYP27C1, NKAIN1, LILRA4, MS4A6A, B2M, KCNH1, FRMPD2, FSTL5, ZNF683, KCNB1, DUOX1, TUNAR, CNTNAP2, OS9, KIF21B, CPLX1, CAPG, PCDH11Y, TNNT2, ACP5, CKMT1B, PI3, TRIM71, CD300A, ECEL1, SAA2, PRKCB, CCNO, TRIM34, ACVR1C, TNFRSF6B, SV2B, CYTIP, KCTD4, PIK3R5, FHIP1A, SPN, SLN, CD300LB, CRTAC1, RGS8, NEUROD2, PHACTR3, LIF, CPLX2, C1QC, DGKI, SERPINB1, CBLN2, KCNT1, SLC60A1, PTGFR, PPP1R16B, SLC7A7, HOOK1, RSPO3, RANBP17, TLX1, DOCK2, RGS7, ITGAL, SLITRK1, C1S, ABI3, DOK6, MCF2L2, TAGLN, GALNT5, NEFL, ADRA2C, DPP4, TRPM3, TIMD4, SRGN, IFI30, IL11, IL18RAP, COL6A3, OLFM3, CAPN13, CXCR3, F5, SIT1, GPR27, TNFSF12-TNFSF13, GZMK, EGR4, KHDRBS2, CSTA, ESR2, TLR10, FXYD7, MACROH2A2, CELF5, SGIP1, KCNJ6, TRAF3IP3, PVALB, NETO1, PDE2A, LGALS3, ICAM5, KCNAB1, GABRA3, CABP1, KCNK3, SST, CCDC85A, BTBD16, PSMB8, GABRB3, FCAR, TENM3, CD7, TENM2, VSIG4, PDZK1IP1, HCN1, KIF5C, ANO3, SP9, MAP3K8, SCUBE2, NGEF, SMPD3, LY9, TRIM22, KLHL35, FAM20A, VWA5B2, DAPP1, KLK7, CILP2, DTX3L, PTER, GFRA1, KCNN1, TSPOAP1, PTAFR, CFAP206, LDLRAD2, ADGRA1, PTPN5, GAPT, KCNMB2, C16orf54, CACNB1, ACP3, USP43, TUBA8, DOC2A, MACROD2, CDCP1, GRM1, DSCAML1, CEP170B, GPR61, DIRAS3, SAMSN1, KCNA1, KCNC1, SPTBN2, LTBP2, RFLNA, RNASE2, LBX1, MN1, TLR2, CDH22, SYT13, LNX1, TAFA1, SAMD12, HLA-DPA1, CDKL2, GALNT9, GRP, ANKRD55, VAT1L, FABP4, NALCN, ATP2C2, OSM, RIPK3, TRIM29, CHRDL2, TMEM171, CDH7, C1QB, CFAP52, STX1A, MAST3, KRT7, SOWAHA, RTBDN, CARD16, PLCB2, HLA-DQA2, GBP3, HLA-DQB2, RGS7BP, SV2C, CCL2, BIN2, LRRC15, WFIKKN2, RBP4, TMEM52B, OR51E1, ADARB2, CEACAM21, CLEC17A, CYBA, LUM, SYNPO2L, LCK, DLX2, DLL1, LRRC8E, MEX3B, SQOR, SP140, PDIA2, ARHGAP44, PTGER2, MYH7B, SECTM1, KLRB1, SMIM18, CACNG5, CYP2E1, TRPC5, SLC2A5, RUNX1T1, IBSP, CHIT1, OSMR, SLITRK5, APOBEC3A, SSTR1, SLC34A2, CTSC, SLC13A5, TMIGD3, TNFRSF11B, GABRG2, STX11, PXDNL, FRAS1, CTSW, CAMK1G, FPR3, EFEMP1, STAC3, IFI16, NPTX1, CDH12, CA7, CASKIN1, ACAN, CFB, DNAJC5B, SH2D2A, SOCS3, PRRG3, C1QL2, SCN3B, PRSS3, HS3ST4, TRPV4, ADGRE2, JPH3, SYP, MAP7D2, ZNF695, GRM7, CAMK2A, AK5, NT5C1A, PCDH15, RTN4RL2, GRIN2A, SCRT2, VIP, SUSD3, SLC17A7, LTC4S, DPP10, STYK1, SH3GL3, SLAMF7, NCS1, PGR, LILRA5, BEX5, KCNK4, GREM2, CNKSR2, COXFA4L3, UNC5A, CHRNB2, THBS1, SHISA2, SPINT1, PRKCZ, NMI, KRT75, TUBA4A, PEG3, MDGA2, PDXP, LINGO1, SCUBE1, CD1D, ITPRID1, GLRX, SYN1, CYP24A1, SBSPON, CLVS2, PABPC1L2B, OBSCN, GLRA3, KCNH7, SLC10A6, IL2RG, ASGR2, FGF17, PLEK, PTH2R, HPSE2, PLIN4, AMER3, XKR4, CDKL5, CR1, RTP4, DGKK, LYN, SLC35F3, CACNG2, PLA2R1, PLSCR1, LY75, GLS2, CBFA2T3, NPR3, PCP4L1, ARPC1B, UNC13C, LCTL, PLCB1, FSTL4, DNAH14, CYP27B1, PYCARD, STXBP1, DUSP8, CASP1, MX2, PRRT2, PCDH11X, CIBAR2, IRX2, BAAT, CORT, NOD2, MTMR7, GRIN3A, WAS, GPR179, DDN, CX3CR1, CD68, PRF1, MAGEL2, CNTN6, NECAB1, ATP2B3, IKZF3, IL10RA, SIRPB2, CCRL2, SOSTDC1, MMP9, PAPPA, PNMA6A, TFEC, VAV1, CXCL11, VSNL1, TIMP1, BTN3A2, RASAL1, MGP, HLA-B, MTUS2, SLC29A1, HCLS1, KCNH5, GALNTL5, NAPB, FGF12, GALNT17, CD209, CD5, KNDC1, UNC79, PRKCG, IDO1, GDA, SLC38A4, DAB1, P2RY6, FEZF2, NRIP3, CLEC5A, CADM2, ITGB2, EPSTI1, APOL6, MAST1, FIBCD1, TYMP, MATK, ASPDH, GALNTL6, ATP8B4, HPCAL4, CPEB3, VSTM5, ST8SIA3, KCNQ1, FCGR3A, HMGCLL1, ARHGEF25, DRC1, NALF2, S100A9, CTSZ, PLCB4, IFIT1, PTPN7, C1orf115, NRSN1, COL3A1, COL10A1, OCA2, PCDH20, MPPED1, LILRB5, LCP2, TMEM71, NTN4, DOCK3, ATP1A3, SYT4, HLA-DMB, GOLGA7B, CD200R1, ANKRD22, CSF1R, GRM4, RGS1, CD80, SLC26A8, GPR171, ANXA1, GRIN2C, ZNF365, MCUB, ZBP1, NSG2, IL1R2, ABCA4, ADGRG7, P4HA3, SIGLEC14, NOS1, EEF1A2, DUSP26, PAK6, CD163, HLA-DOA, SLC4A5, AMZ1, SNCA, ATP8A2, IGLL5, SYNGR3, KCNV1, STXBP5L, RSPH4A, IL24, JAML, ICAM1, SOX10, VWA7, ELF5, GABRA4, SMIM10L2A, STX1B, LY86, NPTXR, CPLX3, SLA2, C11orf87, NRXN3, OR2L13, IL18R1, DNM3, KIF1A, ABCC8, RSAD2, TNFSF10, SCNN1G, EMX1, IL12RB2, XKR7, DNAJC6, IKBKE, JAK3, MARCHF4, DNAI3, CHN1, LGALS9, ENC1, GNAL, CCBE1, C1QTNF4, CACNA1I, CIITA, LILRB1, ARL11, SDR16C5, SYK, LINGO2, LAMP3, PRLR, EPCIP, BATF, NAT1, ALPK2, ADCY1, GABRE, HSH2D, LBP, GNG3, SOD2, ALB, CDK5R1, APOC2, MAP3K9, NABP1, FAAH, TTC29, PLAAT4, KCNJ9, INPP5F, C1QA, ABCC3, ESPN, NBEA, ST14, ELAVL4, PGAP4, C3orf80, STAR, GBP1, SLIT2, GABRB2, KCNK12, HOXA13, SGSM1, C20orf203, PDCD1LG2, TMEM266, TCIM, NPFFR1, CD70, GPC3, CALY, FOLR2, AGAP2, ELF3, HBB, TSLP, SLAMF9, IGF2, GPNMB, FGL2, CHRM1, IKZF1, TMPRSS9, LRRC7, VAMP5, TYROBP, CDK5R2, CCL18, SLC17A9, SIGLEC1, PRG4, SERTM1, STUM, MPEG1, PCK1, HTR5A, PSD, ZDHHC22, SPTB, RTN4RL1, CLEC7A, RASGRF1, FNDC9, TASL, SCN5A, TMCC2, CD69, TMEM150B, P2RX5, PRND, GLRA2, MS4A4A, PLCXD3, GPRC5A, AIM2, FLRT2, KSR2, KCNQ5, GABRA1, HMGA2, HLA-DRA, VSTM2B, CHRNA3, CAPN12, EFCAB10, EPHA10, INMT, TCF15, NR0B1, RBFOX1, RGR, MYLK3, MREG, SLFN12, KLHL34, SYT16, MMP1, TAGAP, MEFV, RALYL, TIAM2, ZCCHC12, FGF9, OSCAR, SYT5, SLC15A3, GPR34, ESYT3, FBXO41, KCNJ3, TSPYL5, ALAS2, PYGM, CCDC177, FBXO39, CD24, CD300LF, TNFRSF11A

Column: Data_Sheet_1.XLSX-A-Unnamed_2
Caption: of genes in the gene sets. All gene sets we utilized are presented in **Supplementary Table 2**  Click here for additional data file
Genes (5): ESR1, BATF3, HLA-A, CD8A, PRF1

Column: Data_Sheet_1.XLSX-A-Unnamed_3
Caption: of genes in the gene sets. All gene sets we utilized are presented in **Supplementary Table 2**  Click here for additional data file
Genes (5): HLA-B, GZMK, IRF8, CCL5, CCL2

Column: Data_Sheet_1.XLSX-A-Unnamed_4
Caption: of genes in the gene sets. All gene sets we utilized are presented in **Supplementary Table 2**  Click here for additional data file
Genes (5): CCL3, CD19, THBD, GZMA, HLA-C

Column: Data_Sheet_1.XLSX-A-Unnamed_5
Caption: of genes in the gene sets. All gene sets we utilized are presented in **Supplementary Table 2**  Click here for additional data file
Genes (5): CCL4, CD37, CLEC9A, TAP1, GZMB

Column: Data_Sheet_1.XLSX-B-Unnamed_3
Caption: of genes in the gene sets. All gene sets we utilized are presented in **Supplementary Table 2**  Click here for additional data file
Genes (20): AIM2, CCL3L1, ATM, ABCD1, AIF1, ABAT, B3GAT1, ADRM1, ACP5, ADAM28, CREB5, ABHD3, ADAMTS3, ACADM, AICDA, ACAP1, ACTN4, GIPR, CYP27A1, CCR2

Column: Data_Sheet_1.XLSX-B-Unnamed_4
Caption: of genes in the gene sets. All gene sets we utilized are presented in **Supplementary Table 2**  Click here for additional data file
Genes (19): ADAM12, APOL3, CASP3, AHCYL1, CDK5R1, AHSA1, DDX55, SMCO4, AHNAK, CD14, CDA, BIRC3, CCNA2, C1QC, CD72, CPA3, CCL1, CD180, AQP9

Column: Data_Sheet_1.XLSX-B-Unnamed_5
Caption: of genes in the gene sets. All gene sets we utilized are presented in **Supplementary Table 2**  Click here for additional data file
Genes (19): ARHGAP10, CCL14, CAPG, CASQ1, CDKN3, ALDH1A2, DYRK2, BRIP1, PDCD1, C5orf15, CD2, C1GALT1C1, BTN3A2, ADCY9, CMA1, CHST15, CD79B, CLEC5A, IRAG2

Column: Data_Sheet_1.XLSX-B-Unnamed_6
Caption: of genes in the gene sets. All gene sets we utilized are presented in **Supplementary Table 2**  Click here for additional data file
Genes (20): CCL23, CCL20, S100A12, CD86, CDHR1, C1orf54, CLCN5, AQP3, RPL37A, BCL6, F13A1, CCT6B, FOSB, CCL3L3, CTSG, BLK, CD300E, ATP10D, FOXP3, ALDH3A2

Column: Data_Sheet_1.XLSX-B-Unnamed_7
Caption: of genes in the gene sets. All gene sets we utilized are presented in **Supplementary Table 2**  Click here for additional data file
Genes (20): C3AR1, ARHGAP15, CD19, PGGHG, CCL26, CD200, ALDH9A1, NOTCH3, APOBEC3A, CXCR4, CCL4, ITGA4, FCER1G, RRP12, CD207, DCAF12, CARD8, ENPP1, CD37, DARS1

Column: Data_Sheet_1.XLSX-B-Unnamed_8
Caption: of genes in the gene sets. All gene sets we utilized are presented in **Supplementary Table 2**  Click here for additional data file
Genes (20): CCL5, L1CAM, AKR7A3, CD3D, CCL18, CD83, CPM, FCGR2A, GPR183, CASP5, DYNLL1, CCR5, ALOX15, DOCK9, CD300LB, FCER1A, MS4A1, FCGR3B, BMI1, CD302

Column: Data_Sheet_1.XLSX-B-Unnamed_9
Caption: of genes in the gene sets. All gene sets we utilized are presented in **Supplementary Table 2**  Click here for additional data file
Genes (20): FCN1, LIPA, CD84, CD3E, NR4A3, FGF7, CNR1, GPRC5C, CCNB1, BZW2, CD160, AMT, GPR137B, ATP5F1B, CD209, FCGR2B, TNFRSF17, FCRL4, MMP25, EXOSC9

Column: Data_Sheet_1.XLSX-B-Unnamed_10
Caption: of genes in the gene sets. All gene sets we utilized are presented in **Supplementary Table 2**  Click here for additional data file
Genes (18): CCR7, FGF2, FCGR3A, EZH2, GRIN1, FTL, FKBP4, MYC, ATP5MG, ST3GAL6, LRP1, CD3G, CNR2, CD33, CD63, ARL1, CD55, HAL

Column: Data_Sheet_1.XLSX-B-Unnamed_11
Caption: of genes in the gene sets. All gene sets we utilized are presented in **Supplementary Table 2**  Click here for additional data file
Genes (20): GNG7, FERMT3, DUSP2, CFLAR, CD36, HDGFL2, CD69, RUNX2, ATP6V1A, COL4A1, EIF1, DEPDC5, GPR18, HLA-E, GDE1, GLUD1, INKA2, LRRC42, HSPA6, ATIC

Column: Data_Sheet_1.XLSX-B-Unnamed_12
Caption: of genes in the gene sets. All gene sets we utilized are presented in **Supplementary Table 2**  Click here for additional data file
Genes (20): BCL2L1, KRT86, CD8A, FFAR2, GPSM3, GM2A, CYLD, ATP5F1A, PORCN, MARCO, EIF4A1, MICAL3, ESCO2, CMKLR1, PDE6C, IL34, ITGA9, CEBPA, CDK5, SORL1

Column: Data_Sheet_1.XLSX-B-Unnamed_13
Caption: of genes in the gene sets. All gene sets we utilized are presented in **Supplementary Table 2**  Click here for additional data file
Genes (20): MLST8, ELMO2, SPIB, C1QB, SOX5, ETS1, IL10RB, PKD2L2, IL18BP, PSMC4, MMP12, CAPZA1, ADA2, MAK, RNASE3, FPR1, CETN3, GUSB, DAPP1, NCOA4

Column: Data_Sheet_1.XLSX-B-Unnamed_14
Caption: of genes in the gene sets. All gene sets we utilized are presented in **Supplementary Table 2**  Click here for additional data file
Genes (20): CSE1L, LILRA5, CXCR1, FPR2, GPR65, UPP1, CLEC10A, KLRF1, MNDA, NEFL, IL1RN, S100A4, FCRL6, IL4R, HLA-DOB, ELMOD3, FYN, STAT5A, SNURF, EXO1

Column: Data_Sheet_1.XLSX-B-Unnamed_15
Caption: of genes in the gene sets. All gene sets we utilized are presented in **Supplementary Table 2**  Click here for additional data file
Genes (19): PDGFRL, NOL11, GLIPR1, ENTPD5, STEAP4, FLT3LG, EXOC6, LGALS1, SIGLEC8, RDX, SPCS3, GEMIN6, CLEC4A, MRC1, IL21R, IL5RA, FRAT2, ITGAL, STAT5B

Column: Data_Sheet_1.XLSX-B-Unnamed_16
Caption: of genes in the gene sets. All gene sets we utilized are presented in **Supplementary Table 2**  Click here for additional data file
Genes (20): GNLY, TLR9, PNOC, CSF1R, GSS, METTL21A, PTGS1, KIR2DS1, NTRK1, MGAM, P2RY14, ITGAM, IARS1, MS4A6A, RRAGD, GZMM, GPR27, CCNA1, MAPK7, SLC6A4

Column: Data_Sheet_1.XLSX-B-Unnamed_17
Caption: of genes in the gene sets. All gene sets we utilized are presented in **Supplementary Table 2**  Click here for additional data file
Genes (19): CTSS, PARVG, HAPLN3, TOGARAM2, KLHL7, C5AR2, PELO, IFITM2, TACSTD2, ITK, FCRL2, REPS1, GPT2, BTNL8, RARA, CEACAM8, DACH1, KIR2DS2, PTGS2

Column: Data_Sheet_1.XLSX-B-Unnamed_18
Caption: of genes in the gene sets. All gene sets we utilized are presented in **Supplementary Table 2**  Click here for additional data file
Genes (19): KIF11, RNF128, PSAP, CLIC2, ITGB1, INPP5F, GZMA, HLA-DMB, DAPK2, SCG2, BACH2, PLEK, EGR3, NOS2, KIR2DS5, RNASE2, SYNM, KRT80, CXCR2

Column: Data_Sheet_1.XLSX-B-Unnamed_19
Caption: of genes in the gene sets. All gene sets we utilized are presented in **Supplementary Table 2**  Click here for additional data file
Genes (18): HLA-DPA1, PRSS23, TNFRSF10C, SRA1, DPP4, COX7A2L, SIGLEC1, ITGB2, CAVIN2, PTGER2, CR2, KNTC1, MS4A2, ADGRE3, PILRA, RAB38, LAMC1, GZMH

Column: Data_Sheet_1.XLSX-B-Unnamed_20
Caption: of genes in the gene sets. All gene sets we utilized are presented in **Supplementary Table 2**  Click here for additional data file
Genes (15): CREB3L4, GZMK, PTGIR, PTGES2, TCL1A, NUF2, TNFRSF6B, TNFRSF11A, LCORL, BASP1, PLAU, KLF5, LRRC32, SIGLEC14, HLA-DPB1

Column: Data_Sheet_1.XLSX-B-Unnamed_21
Caption: of genes in the gene sets. All gene sets we utilized are presented in **Supplementary Table 2**  Click here for additional data file
Genes (15): ST8SIA4, CSF1, MC5R, S100A8, TREM1, LMNB1, PRC1, CSF3R, SIGLEC6, IFI16, IGSF6, IL2RB, AKNA, TOX4, LSP1

Column: Data_Sheet_1.XLSX-B-Unnamed_22
Caption: of genes in the gene sets. All gene sets we utilized are presented in **Supplementary Table 2**  Click here for additional data file
Genes (14): S100A9, CSNK2A2, SLC18A2, TREML1, PSAT1, LCK, MICA, TAL1, HK3, STAB1, UBA52, ARHGAP25, NDUFB9, LIME1

Column: Data_Sheet_1.XLSX-B-Unnamed_23
Caption: of genes in the gene sets. All gene sets we utilized are presented in **Supplementary Table 2**  Click here for additional data file
Genes (13): LTK, NCAM1, TFEC, PKM, RHOA, AMPD2, VNN1, CSTA, MPL, MPZL1, ULBP1, CCL21, RGS1

Column: Data_Sheet_1.XLSX-B-Unnamed_24
Caption: of genes in the gene sets. All gene sets we utilized are presented in **Supplementary Table 2**  Click here for additional data file
Genes (12): FABP1, SFXN3, NKG7, TIPIN, RTKN2, CD27, CLTB, FES, CSTB, SLC25A37, NFKBIA, NCR2

Column: Data_Sheet_1.XLSX-B-Unnamed_25
Caption: of genes in the gene sets. All gene sets we utilized are presented in **Supplementary Table 2**  Click here for additional data file
Genes (12): SIRPG, SETD7, NRP1, CD38, SAMSN1, NPL, FABP5, C1orf162, TPK1, CTPS1, TNFSF14, PIK3IP1

Column: Data_Sheet_1.XLSX-B-Unnamed_26
Caption: of genes in the gene sets. All gene sets we utilized are presented in **Supplementary Table 2**  Click here for additional data file
Genes (11): UQCRB, SIK1, FADD, SMAD4, SELL, TREML4, CLEC17A, PTRH2, CTSD, PDCD1LG2, FZD2

Column: Data_Sheet_1.XLSX-B-Unnamed_27
Caption: of genes in the gene sets. All gene sets we utilized are presented in **Supplementary Table 2**  Click here for additional data file
Genes (11): MFAP3L, TRAT1, PDCD6, TRIB2, VNN2, USP9Y, FST, STX4, GASK1B, CLEC9A, TIMM13

Column: Data_Sheet_1.XLSX-B-Unnamed_28
Caption: of genes in the gene sets. All gene sets we utilized are presented in **Supplementary Table 2**  Click here for additional data file
Genes (8): MINPP1, TRADD, ZAP70, PRDX1, WIPF1, XPO6, HNMT, GATA2

Column: Data_Sheet_1.XLSX-B-Unnamed_29
Caption: of genes in the gene sets. All gene sets we utilized are presented in **Supplementary Table 2**  Click here for additional data file
Genes (7): RPS24, VIM, GMPR, SLC15A3, RAE1, ZCRB1, CLEC4C

Column: Data_Sheet_1.XLSX-B-Unnamed_30
Caption: of genes in the gene sets. All gene sets we utilized are presented in **Supplementary Table 2**  Click here for additional data file
Genes (6): TNFAIP2, RPS7, HDC, CD4, XRCC6, RAET1E

Column: Data_Sheet_1.XLSX-B-Unnamed_31
Caption: of genes in the gene sets. All gene sets we utilized are presented in **Supplementary Table 2**  Click here for additional data file
Genes (5): RPS9, SIGLEC7, NME8, UBD, HEY1

Column: Data_Sheet_1.XLSX-B-Unnamed_32
Caption: of genes in the gene sets. All gene sets we utilized are presented in **Supplementary Table 2**  Click here for additional data file
Genes (5): DBNL, ACTR3, HOXA1, SIGLEC9, FRMD4A

Column: Data_Sheet_1.XLSX-B-Unnamed_33
Caption: of genes in the gene sets. All gene sets we utilized are presented in **Supplementary Table 2**  Click here for additional data file
Genes (5): TYRO3, RAB1A, CRYBB1, CCL13, HS2ST1
